Paper: PMC3249595
Source: Rummagene, which extracts columns of genes from supplementary tables. Genes are given as human symbols even where the study used another organism, and not in the table's order.

Column: v1.xml-Table_1-Amplifiedtarget
Genes (5): ADAMTS5, OSM, HYAL1, GAPDH, ADAMTS4
